Source: Rummagene, which extracts columns of genes from supplementary tables. Genes are given as human symbols even where the study used another organism, and not in the table's order.

Genes (8): NEB, S100A8, SERPINA3, ANKRD2, XRCC4, SFRP4, FRZB, DSC1
Column: DM2018-6025061.nxml--Gene_title
Caption: of connectivity, we constructed the PPI network and selected the top 15 hub genes (**Table 4**)  Top 15 hub genes with higher degree of connectivityIL6MYCACTA2SERPINE1ASPNSPP1KITTFRCFMODPDE5AMYH6FPR1C3CDKN1ASOCS3

Genes (15): TFRC, CDKN1A, FMOD, ACTA2, SPP1, MYC, SERPINE1, SOCS3, IL6, C3, MYH6, ASPN, KIT, PDE5A, FPR1
Column: DM2018-6025061.nxml--Gene

Paper: PMC6313979
